Gene lists read by software from the paper's tables and supplementary files (Rummagene). Names were converted to human gene symbols, whatever the organism studied; row order is not kept.

Genes (30): ABCB1 ABCG1 ABCG2 ATM ATR ATRX BAX BTAF1 CASP3 CASP9 CHD1 CHD1L CHD3 CHD7 CHEK1 CHEK2 DGCR8 DROSHA EP400 ERCC6L HELLS INO80 MMP2 MMP9 PARP1 SMARCA2 SMARCA4 SMARCAL1 SRCAP ZRANB3
Column: pone.0251354.s012.xlsx-Sheet_1_-_Table_4-Table_4
Caption: SMARCAL1 are known to regulate the expression of ATM and ATR both by ChIP-seq (**S4 Table**)  List of genes where presence of BRG1 and SMARCAL1 was detected by ChIP-seq analysis.NS indicates Not Significant at padj < 0.09, NA indicates transcript was not identified in the RNA-seq data, ✓ indicates presence, ✗ indicates absence.(XLSX)  Click here for additional data file

Genes (24): ATM ATR ATRX BAX BTAF1 CASP3 CASP9 CHD1 CHD1L CHD3 CHD7 CHEK1 CHEK2 EP400 ERCC6L GAPDH HELLS INO80 MMP2 MMP9 SMARCA2 SMARCA4 SRCAP ZRANB3
Column: pone.0251354.s009.xlsx-Sheet_1-Table_1
Caption: Sigma-Aldrich (USA) and the list of primers used in this study is provided in **S1**  List of primers used for qPCR for mRNA.(XLSX)  Click here for additional data file

Genes (385): A2ML1 ABCA13 ABCC9 ACKR2 ADAMTS13 ADAMTSL3 ADCY2 ADGRG4 ADRA1A AFF3 AICDA AKAP5 AKAP9 ANGPT2 ANKLE1 ANKRD12 ANKRD36 ANKRD36B ANKRD40CL AP1S3 AP4S1 APAF1 APOBEC3D APOL1 APOLD1 ARGFX ARID4B ARL10 ARL5C AS3MT ASB16 ASTN2 ATAD3C ATCAY ATM ATP10B ATP6V1B1 ATP7A ATP8B2 ATP9B ATRX BAZ2B BDP1 BEND2 BMP8A BOD1L1 BPTF BRCA1 BRD10 BRICD5 C2CD4A C3orf62 C3orf70 C6orf132 CABP4 CACNA1C CACNA1G CACNG8 CCDC120 CCDC141 CCDC150 CCDC30 CCDC62 CCDC8 CCDC88A CCL16 CCL22 CDH23 CEACAM8 CENPE CEP126 CEP135 CFAP74 CHD9 CHST6 CLEC19A CLEC4M CLEC7A CLN8 CORO2A CR1 CRIPTO CRISPLD2 CRTAM CSAD CTCFL CYP1A2 CYP20A1 CYP27C1 CYP2B6 CYP4V2 DACT3 DCAF10 DENND2A DNAH2 DNAL1 DOP1B DPPA4 DPY19L3 DSTYK EDA EGF ELMOD1 EPCIP EREG ERN2 EVI5 EXPH5 FADS6 FAM221A FAM227A FBLIM1 FBXO15 FEZ1 FFAR4 FGF5 FLT1 FOXL2NB FREM2 FRMD4A FUT2 FZD3 G6PC1 GAS7 GBP6 GDPD1 GIMAP1 GK5 GLB1L3 GOLGA8B GPR155 GPR78 GPR82 GPR83 GSDMA HACD4 HCN1 HIF3A HLA-DOA HMGA2 HOOK3 HRNR HSH2D HTR3B HYDIN IAPP IDO2 IGFBP2 IGFBPL1 IKZF3 IL12RB1 IL21R IL2RA IQANK1 IRF4 ISLR2 JAM2 KCNA7 KIAA1328 KIAA1755 KLB KLRD1 KMT2A KREMEN1 LCLAT1 LCN12 LDLRAD2 LETM2 LIN28A LMNTD1 LRP2 LRRC2 LRRC25 LRRC37A3 LRRC69 LRRC74B LRRD1 LRRFIP1 LRRIQ1 LSAMP LURAP1 LZTS1 M1AP MAB21L3 MAEL MAGEB10 MAPK13 MARVELD3 MBOAT1 MDM4 MDN1 MINDY2 MIPOL1 MOB1B MOG MORC4 MSH5 MSS51 MUC22 MUC6 MYH7B MYOM3 N4BP2L1 NAIP NCKAP5 NCMAP NEB NEK1 NIBAN3 NKTR NLGN4Y NLRC3 NOS1 NPAP1 NUGGC NXPE3 OPHN1 OR2B6 OR7D2 PABIR3 PALM2AKAP2 PCDH11X PCDHA9 PDE4C PDE6A PEAK1 PHC3 PHKG1 PHLPP2 PINLYP PIWIL2 PLEKHH1 PLEKHH2 PLXDC1 PNLIPRP1 PNMA8A POLN POPDC1 POTEH POU2AF1 PPARA PPFIA4 PPIL6 PROM2 PRR23A PTCHD4 PTGIS RAB3B RASA4 RASEF RASGRP3 REL RHD RHOJ RIMKLA RIPOR2 ROCK2 RSKR RUNX2 RYR1 S1PR2 SAMD5 SCAPER SCART1 SCIMP SCN3B SCUBE3 SDCCAG8 SH3YL1 SHE SHISA9 SHISAL2A SHOX SHROOM4 SIGLEC11 SIGLEC8 SKA1 SLA2 SLC16A12 SLC16A4 SLC1A6 SLC24A2 SLC24A4 SLC27A1 SLC35A3 SLC36A2 SLC3A1 SLC4A8 SLC52A1 SLC5A5 SLC60A1 SLC7A14 SLCO1A2 SMIM17 SMIM31 SOX6 SPATA31C1 SPN SPOCD1 SRSF12 ST6GAL2 STEAP2 STRC STX17 SYK SYNE1 SYNPO2 TAOK1 TBC1D8B TDRD1 TENM4 TEX35 TM4SF20 TMEM108 TMEM156 TMEM181 TMEM212 TMEM213 TMEM236 TMEM67 TNC TNFRSF19 TNFRSF9 TNRC6A TOR1AIP2 TRMT10B TRMT9B TRPM7 TRPV3 TTN TUT4 UBN2 USP17L15 UVSSA VSIG1 VSTM1 VSTM4 VWA2 VWA5B1 WDR17 WDR97 WNT9B XIAP XKR5 XRCC2 ZBTB20 ZC3H11D ZFHX3 ZFP14 ZFY ZKSCAN1 ZNF141 ZNF169 ZNF208 ZNF264 ZNF292 ZNF329 ZNF417 ZNF430 ZNF470 ZNF471 ZNF483 ZNF486 ZNF490 ZNF491 ZNF493 ZNF528 ZNF551 ZNF577 ZNF578 ZNF587 ZNF621 ZNF626 ZNF665 ZNF667 ZNF709 ZNF713 ZNF714 ZNF716 ZNF772 ZNF793 ZNF805 ZNF814 ZNF850 ZSCAN18
Column: pone.0251354.s013.xlsx-Downregulated_genes-hgnc_symbol
Caption: targeting, metabolic processes and protein translation were found to be differentially regulated (p< 0.05) (**S1 File**)  (XLSX)  Click here for additional data file

Genes (276): AAAS ABHD14A-ACY1 ABHD17A ADRM1 AGTRAP AHCY ALDH3A1 ALDOA AP1M1 AP1S1 ARF3 ARF5 ARHGDIA ARMC6 ATP5MC1 ATP5MC2 ATP5MC3 ATP5MF ATP6V0C ATP6V1F ATRAID BANF1 BCKDHA BID BLVRB BRI3 BSCL2 C19orf53 C1QL1 C8orf82 CAPN1 CAPNS1 CCDC86 CCND3 CD151 CDA CDC20 CDK4 CDKN2A CEBPB CENPV CHCHD10 CHCHD2 CHCHD6 CHST14 CISD3 CLPB CLPP COMT COPE CORO1B COX8A CSRP1 CSTB CTNNBIP1 CTU1 CTXN1 CYB561A3 CYC1 DAD1 DCTN3 DEF8 DPM3 DPP3 DRAP1 DTYMK DUS3L DYNLRB1 ECH1 ECI1 EEF1A2 EEF2 EHD1 EIF6 EMP3 ENO1 EXOSC5 F8A1 FADS3 FAM89B FARSA FKBP8 FTL FXR2 G6PD GAL GDF11 GET3 GNB1L GNB2 GNG5 GPX4 GRHPR GUK1 H2AX HAX1 HDAC3 HIGD2A HMGA1 HMOX1 HPS6 HSD17B10 IFITM2 IFITM3 ILK IRAK1 IRF2BP1 KAT5 KCNK15 KLHDC3 KRT10 KRT17 KRT18 KRT7 KRT8 KRTCAP2 LGALS1 LIX1L LRP3 LY6G5B MAD2L2 MAF1 MAPKAPK3 MAZ MCM2 MCM5 MCM7 MCRS1 MDH2 MEX3D MLST8 MMP24OS MRPL4 MSRB1 MVP MXD4 MYG1 NAXE NDUFA7 NDUFAF3 NDUFB4 NDUFS7 NME4 NOB1 NTMT1 NUBP2 ODC1 OVCA2 PARVB PCBP1 PDLIM1 PEDS1-UBE2V1 PEPD PFN1 PGD PHB1 PHF5A PHGDH PHLDA2 PHLDA3 PLP2 PMF1 PNKD PNPLA4 POLR2E POP7 PPDPF PPP4C PQBP1 PRELID1 PRMT1 PROSER2 PRR7 PSENEN PSMB5 PSMC4 PSMD3 PSMD8 PTMS PTRHD1 PWWP2B PYCR1 RAB1B RALY RBM42 RHOC RNF181 RNF5 RNH1 RPL10 RPL18 RPL18A RPL27 RPL28 RPL37A RPL38 RPLP0 RPLP1 RPS13 RPS15 RPS16 RPS2 RPS26 RPS28 RPS3 RPS5 RRAS RRP9 RTN4RL2 RUVBL2 S100A11 SAE1 SCO2 SF3A1 SF3A2 SIRT2 SIVA1 SLC25A10 SLC25A11 SLC25A6 SLC52A2 SLX1A SMARCB1 SNAPC2 SNRNP25 SNRPB SPINDOC SRM SSNA1 STIP1 SULT1A3 SYNGR1 SYNGR2 TAF10 TAF6L TAGLN2 TALDO1 TAP1 TGM1 THOC6 TIGD5 TIMM17B TIMM50 TIMM8B TK1 TKT TLX3 TMEM258 TNNC1 TRAP1 TRAPPC1 TRMT112 TSLIG3C TTC38 TUBA1B TUBA1C TUBB3 TUBB4B TUBG1 TUFM TWF2 UBB UBL5 UBL7 VAT1 VPS72 WBP1 YBX1 YIF1A ZDHHC24 ZFPL1 ZMAT5 ZNF511 ZNF576 ZNRD2 ZYX
Column: pone.0251354.s013.xlsx-Upregulated_genes-hgnc_symbol
Caption: targeting, metabolic processes and protein translation were found to be differentially regulated (p< 0.05) (**S1 File**)  (XLSX)  Click here for additional data file

Paper: PMC8128233
